Paper: PMC11837690
Gene lists read by software from the paper's tables and supplementary files (Rummagene). Names were converted to human gene symbols, whatever the organism studied; row order is not kept.

Column: 13048_2025_Article_1620.nxml-Table_1-Protein_info; 13048_2025_1620_MOESM1_ESM.xls-supplementary_Table_1-Supplementary_Table_1_The_causal_effect_of_44_proteins_as_preventive_drug_targets_on_OC; 13048_2025_1620_MOESM1_ESM.xls-Supplementary_Table_2-Supplementary_Table_2_The_heterogeneity_and_pleiotropy_analysis_on_proteins_with_two_or_more_instruments; 13048_2025_1620_MOESM1_ESM.xls-Supplementary_Table_4-Supplementary_Table_4_The_colocalization_analysis_results_of_the_44_proteins; 13048_2025_1620_MOESM1_ESM.xls-Supplementary_Table_5-Supplementary_Table_5_The_phe-MR_analysis_results_of_the_44_proteins
Genes (43): GSTA1 PREP TREML2 CA8 PLAU AKR1A1 TMEM132A TGFBI DLK1 CDON CPNE1 TNFAIP6 IL6ST NTNG1 CLEC11A GRAMD1C FCGR2B MAPKAPK2 PDIA3 HGFAC CCL25 SPINT3 SPINK1 ANGPTL1 DKK2 MRC2 TYMP CALCOCO2 SIGLEC9 IL10RB SEMA4D LRRC15 CA10 IL1R1 MFAP2 RBP4 MAN1C1 CNTN2 CACNA2D3 POFUT1 RARRES1 GP5 HAVCR2

Column: 13048_2025_1620_MOESM1_ESM.xls-Supplementary_Table_3-Supplementary_Table_3_Genetic_correlation_analysis_between_proteins_and_OC
Genes (40): ASAH2 NTNG1 POFUT1 TREML2 PREP PLAU MAN1C1 IL10RB IL6ST SPINT3 MFAP2 MAPKAPK2 SIGLEC9 PDIA3 SEMA4D LRRC15 ANGPTL1 FCGR2B HAVCR2 CLEC11A CA10 CA8 GRAMD1C SPINK1 MRC2 TYMP TNFAIP6 TMEM132A CDON GSTA1 DLK1 HGFAC CALCOCO2 GP5 CACNA2D3 RARRES1 DKK2 IL1R1 TGFBI AKR1A1
